Paper: PMC12666567
Gene lists read by software from the paper's tables and supplementary files (Rummagene). Names were converted to human gene symbols, whatever the organism studied; row order is not kept.

Column: mmc1.docx-1-
Genes (11): HDAC3 HDAC2 HDAC5 HDAC1 HDAC7 HDAC6 HDAC8 HDAC11 HDAC10 HDAC9 HDAC4
